Gene lists read by software from the paper's tables and supplementary files (Rummagene). Names were converted to human gene symbols, whatever the organism studied; row order is not kept.

Genes (30): CA3, ADSS1, PFDN2, PIN1, UBE2M, ISOC1, ACO1, LAMA4, CMBL, PF4, AK2, TXN, LDB3, EEF1G, MCTS1, CDC42, PITHD1, ACTR3, RAB10, S100A11, SNF8, UBE2L3, MYL2, PRKACA, RAB1B, SMPX, ALDH9A1, PFDN5, TUBB, ACP1
Column: tpa-109-646.nxml-TABLE_1-GN

Paper: PMC11927450
